Paper: PMC12019594 (part 3 of 3)
Gene lists read by software from the paper's tables and supplementary files (Rummagene). Names were converted to human gene symbols, whatever the organism studied; row order is not kept.

Column: 41419_2025_7653_MOESM3_ESM.xlsx-S_Data_4_Phospho_DEP-Unnamed_18
Genes (1067): AAAS AACS AASDH AATF ABCD1 ABHD10 ABL1 ABRACL ABRAXAS2 ACADVL ACAT1 ACBD6 ACSL3 ACSL4 ACSL5 ACTA1 ACTN1 ACTN4 ADA ADD1 ADD2 ADGRE1 ADH5 ADPGK ADSL AFDN AFG3L2 AGFG1 AGPS AHCY AHNAK AIMP2 AK2 AKAP11 AKAP13 AKR1A1 ALB ALDH18A1 ALDH5A1 ALDOA ALDOC AMOTL1 ANAPC4 ANKRD13A ANKRD17 ANKS1A ANP32A AP3B1 AP5M1 APC APMAP APOB APOBR APOC2 ARAP3 ARCN1 ARFGAP2 ARFGEF2 ARHGAP11A ARHGAP4 ARHGAP5 ARHGEF1 ARHGEF18 ARID1A ARL2BP ARL6IP1 ARMC10 ARMC8 ARRB2 ASCC2 ASCC3 ASF1A ASPM ATAD3A ATM ATN1 ATOX1 ATP13A1 ATP5F1B ATP5ME ATP5MG ATP5PB ATP5PD ATP5PO ATXN10 ATXN2L BAG6 BASP1 BAZ1A BAZ2A BCAP31 BCL11A BIN2 BLMH BLTP1 BRAT1 BRD2 BRD9 BRME1 BRPF1 BTAF1 BTF3 BTK BUB3 C12orf57 C1QBP C3 C4A CAD CAND1 CAP1 CAPRIN1 CAPZA2 CAPZB CARS1 CARS2 CBX8 CCDC124 CCNE2 CCNK CCNL1 CCNL2 CCNT2 CCP110 CD2AP CDAN1 CDC25C CDC27 CDC37 CDC42EP3 CDCA2 CDK1 CDK13 CDK2 CDKAL1 CEBPB CENPC CENPO CENPU CEP131 CEP152 CEP170 CEP350 CHCHD3 CHCHD6 CHD2 CHD7 CIC CIP2A CISD1 CIT CLASP2 CLINT1 CLIP1 CLN6 CLPP CLSPN CLTB CNN2 CNP COG3 COLGALT1 COMT CORO7 COTL1 COXFA4 CPNE3 CPSF1 CPSF3 CPT1A CR1 CRACR2A CREB1 CRKL CRNKL1 CRP CRTC3 CSDE1 CSRP1 CTPS1 CWC25 CWC27 CYB5R3 CYBRD1 CYCS DAGLB DARS2 DBNL DCP1A DCP1B DDI2 DDOST DDX1 DDX19A DDX39A DDX41 DDX42 DDX50 DDX52 DECR2 DENND1C DENR DEPTOR DFFA DHFR DIP2A DLAT DLD DMAP1 DMXL1 DNAJA2 DNAJA3 DNAJC11 DNAJC3 DNAJC9 DNM2 DNPH1 DOCK2 DOCK5 DOCK8 DOK1 DOK3 DOP1B DOT1L DPH7 DPP3 DTNBP1 DUSP12 DUT DYNC1LI2 ECHS1 ECI1 ECPAS EDF1 EEF1D EHBP1 EHMT2 EIF2AK2 EIF2AK4 EIF2B5 EIF3A EIF3J EIF4A1 EIF4E EIF4G2 EIF4G3 EIF4H EIF6 ELAC2 ELK3 ELMO1 ELP1 EMC8 EME1 ENO1 EPS15L1 ERCC6 ERLIN1 ERLIN2 ESCO1 ESCO2 ESS2 ESYT1 ETFB ETV3 ETV5 EVL EXOC1 EXOC4 EXOC6 EXOC7 EZR F5 FABP5 FADD FAH FAM114A2 FAM193A FAU FBL FBRSL1 FBXL6 FBXO30 FDPS FEN1 FGD3 FKBP3 FLI1 FN1 FOSL2 FRY FRYL FSCN1 FTSJ3 FUBP1 FYTTD1 GADD45GIP1 GALM GAPDH GATAD2A GATAD2B GCC2 GCFC2 GCN1 GDI2 GEMIN5 GFPT1 GGCT GGH GIGYF2 GLCCI1 GLRX GLUD1 GLYR1 GMIP GNL3 GNL3L GOLGA2 GOLGB1 GOLPH3L GORASP2 GOT2 GPHN GPI GPKOW GPR161 GPR35 GPSM3 GRB2 GRHPR GRWD1 GSK3A GSTO1 GTPBP4 GTSE1 H2BC26 H4C16 HAUS2 HBD HBG1 HCK HCLS1 HEATR1 HEATR5B HEBP2 HELLS HELZ HINT1 HINT2 HIRA HIRIP3 HLA-A HMGB1 HMGB2 HMGCS1 HMGN1 HMGN4 HNRNPA3 HNRNPH2 HNRNPH3 HNRNPLL HNRNPM HNRNPR HP1BP3 HPRT1 HSD17B10 HSD17B12 HSD17B4 HSDL2 HSPA14 HSPD1 HSPH1 HYOU1 IARS2 ICE1 IDH1 IDH3A IDH3B IFI16 IFNAR1 IGF2BP3 IK ILF3 ILK IMPA1 INCENP INPP1 INPP4A INTS4 IPO4 IPO5 IRAG2 IRAK4 IRS2 ITGB1BP1 ITGB2 ITIH2 ITPA ITPRID2 IVD KAT7 KAT8 KDM3B KDM4B KDM5A KEAP1 KHDRBS1 KIAA1143 KIF22 KIF26B KIF2C KLC1 KLC4 KLHDC4 KMT2D KNOP1 KNTC1 KRR1 KTI12 LAP3 LARP1 LARP4B LARS2 LAS1L LASP1 LAT2 LCP1 LDHA LEO1 LETM1 LIG1 LIG3 LIMK1 LMAN1 LMAN2 LMTK1 LPXN LRMDA LRRC47 LRRFIP1 LSM4 LSM6 LSP1 MACROD1 MACROH2A1 MACROH2A2 MADD MAGEB2 MAIP1 MAML2 MAP3K20 MAP3K7 MAP4 MAP7D3 MAPK1 MAPK14 MAPRE1 MARCKS MARK3 MAST2 MAT2A MAT2B MAVS MBD3 MBOAT7 MCCC1 MCEMP1 MCM7 MCM9 MDC1 MDH1 MECP2 MED1 MED14 MED26 MED29 MEPCE METAP2 MFF MGME1 MIA3 MICALL1 MIEF1 MKI67 MKNK2 MLEC MMACHC MMS19 MORF4L1 MPP1 MPRIP MRE11 MRTO4 MSH2 MSN MT2A MTA1 MTA3 MTCH2 MTDH MTFR1 MTHFD1L MTMR10 MTOR MTRR MTX1 MYCBP2 MYG1 MYH9 MYL12B MYL6 MYO18A MYO1G MYO9B MYSM1 NAA35 NAA50 NACA NADK NANS NAPRT NBEAL2 NBN NCAPH NCBP3 NCF1 NCF4 NCK2 NCOA2 NCOA3 NCOA7 NDC1 NEDD1 NEIL3 NEK1 NEK9 NELFB NELFE NEMF NFATC1 NFX1 NHERF1 NIBAN2 NIPSNAP2 NKD2 NKIRAS2 NMT1 NNT NOA1 NOC2L NOC3L NOC4L NOL12 NOL9 NOLC1 NOP14 NOP58 NOP9 NOPCHAP1 NOSIP NPAT NR2C2 NRIP1 NSF NUCKS1 NUCLEOLIN NUDCD2 NUDT21 NUFIP2 NUMB NUP153 NUP155 NUP160 NUP188 NUP210 NUP50 NUP93 NUTF2 OAS3 OBI1 ODF2 OGA OGT OLA1 ORC1 ORC2 OTUD6B OXR1 PABPC4 PAGR1 PAICS PAIP2 PAK1 PAK2 PALM2AKAP2 PAPOLA PARK7 PARP14 PARP9 PATJ PCBP2 PCID2 PCIF1 PCNP PCYOX1L PDCD4 PDHA1 PDHB PDHX PDIA5 PDLIM2 PDPK1 PDXDC1 PEBP1 PEX12 PEX14 PEX19 PFDN1 PFDN5 PFDN6 PFN1 PGAM1 PGAM5 PGD PGK1 PGM1 PGM2 PHB1 PHB2 PHF14 PHF2 PHF3 PHF8 PHGDH PHRF1 PI4KB PIGS PIN4 PIP4K2A PITPNM2 PKM PLCG2 PLGRKT PLIN3 PLOD1 PLOD3 PLPPR3 PMS2 PMVK PNISR PNP PNPLA2 PNPT1 POGZ POLL POLR1C POLR1F POLR1G POLR2A POLR2M POP1 POR POU2F2 PPA1 PPA2 PPFIA1 PPFIBP1 PPFIBP2 PPIA PPIL2 PPIP5K2 PPME1 PPP1R12A PPP1R18 PPP1R9B PPP2R5D PPP4R2 PPP4R3A PPP6C PPP6R3 PPRC1 PPWD1 PRCC PRDX1 PRDX2 PRDX6 PRKCA PRKD2 PRKDC PRMT3 PRPF3 PRPF31 PRPF38A PRR14 PRRC2B PRRC2C PSAT1 PSEN1 PSMB6 PSMD12 PSMD14 PSME1 PSME2 PTBP1 PTBP3 PTPN12 PWWP2A PXN PYGL PYGO2 QSER1 QTRT1 R3HDM1 RAB11FIP5 RAB27A RAB2B RAB3IP RAB44 RABL3 RACGAP1 RAD23A RAD51C RAI1 RAP2B RAPGEF1 RARS1 RASA3 RASAL3 RB1 RBBP7 RBBP8 RBL1 RBM12B RBM14 RBM15B RBM19 RBM25 RBM28 RBM34 RBM7 RCC2 RELB REPS1 RETREG2 REV3L RFC3 RFC4 RFLNB RFX1 RFX7 RGS12 RGS14 RGS19 RIC1 RIDA RILPL2 RIPK1 RNF113A RNF168 RNF20 RPL12 RPL13A RPL21 RPL27A RPL28 RPLP1 RPN1 RPN2 RPRD2 RPS10 RPS14 RPS19 RPS28 RPS9 RRM2 RRP12 RRS1 RTCB RTN4 RUNX1 S100A11 S100A4 S100A6 S100A8 S100A9 SAE1 SAFB SAFB2 SAMD9 SAMM50 SARNP SARS2 SASH3 SCAF1 SCAF11 SCAF8 SCAMP1 SCAMP3 SCAND1 SCCPDH SCNM1 SCO2 SCRIB SDF2L1 SDHA SEC16A SEC63 SEH1L SEPTIN9 SERBP1 SERPINB1 SERPINB6 SERPINH1 SET SETD2 SETD3 SETX SF3A1 SFSWAP SFXN1 SH2D3C SH3BGRL3 SH3KBP1 SH3RF3 SHMT2 SIPA1L1 SIPA1L3 SKA3 SKP2 SLC16A1 SLC20A1 SLC25A1 SLC25A12 SLC25A13 SLC25A5 SLC25A6 SLC3A2 SLC7A6OS SLC9A1 SLCO4C1 SLTM SLU7 SLX4 SLX4IP SLX9 SMARCA4 SMCHD1 SMG5 SNAP23 SNIP1 SNRNP27 SNRPD1 SNW1 SOD1 SON SORBS3 SOS1 SP4 SP9 SPAST SPECC1 SPECC1L SPEN SPG21 SPICE1 SPTLC1 SQSTM1 SRCAP SRFBP1 SRP14 SRP72 SRRM2 SSB SSBP1 SSH1 SSH2 SSRP1 SSX2IP ST13 STAT3 STIM1 STIM2 STMN1 STOML2 STT3A STT3B STXBP2 STXBP3 STXBP5 SUDS3 SUGP2 SUGT1 SUMO1 SUN2 SUPT6H SUPV3L1 SUV39H1 SYNCRIP SYNE1 SYNPO2 SYNRG TAF15 TAF3 TAGLN2 TALDO1 TAPBP TBC1D10B TBC1D22B TBCA TBCB TBCE TBL3 TCF12 TCF3 TCF4 TERF2IP TESPA1 TF TFAP4 TFCP2 TFE3 TFPT TFRC THEMIS2 THUMPD3 TIMM8B TKT TLK2 TLN1 TMC8 TMCC1 TMED10 TMED7 TMED8 TMEM230 TMF1 TMOD2 TMX1 TNFAIP3 TNFAIP8 TNIP1 TNRC6B TNS3 TOMM20 TOMM34 TOMM40 TOMM6 TOMM70 TP53BP1 TPD52 TPD52L2 TPI1 TPM4 TPX2 TRAFD1 TRIM25 TRIM41 TRIP13 TRIR TRMT10C TRMT112 TRMT1L TRPM7 TSC2 TSC22D4 TSHZ3 TSLIG3B TSN TSPO TTC5 TUBG1 TXN TXNL4B TXNRD2 TYROBP U2AF1 UBAP2L UBE2I UBE2N UBN1 UBR4 UBTF UBXN1 UBXN6 UBXN7 UCHL3 UFL1 UFM1 UNG UQCRB UQCRC1 UQCRFS1 UQCRH UQCRQ USP10 USP24 USP3 USP34 USP42 USP8 UTP14A UTP15 UTP20 UTP25 VAC14 VAV1 VAV3 VBP1 VCP VDAC1 VDAC2 VDAC3 VIRMA VPS13D VPS33B VRK3 WASHC2A WASHC2C WDFY4 WDHD1 WDR3 WDR70 WDR74 WDR75 WIPF1 WIZ WRN XAB2 XAGE1B XPC XRCC1 XRN2 YARS2 YBX1 YLPM1 YME1L1 YTHDF2 YWHAB ZBTB21 ZBTB35 ZC3H11A ZC3H13 ZC3H14 ZC3H4 ZC3HC1 ZCCHC8 ZCRB1 ZMPSTE24 ZMYND8 ZNF121 ZNF148 ZNF207 ZNF316 ZNF318 ZNF326 ZNF384 ZNF395 ZNF462 ZNF512 ZNF668 ZNF692 ZNF708 ZNF768 ZNHIT6 ZNRF2 ZW10 ZYX

Column: 41419_2025_7653_MOESM3_ESM.xlsx-S_Data_4_Phospho_DEP-Unnamed_25
Genes (985): AAAS AACS AAK1 AATF ABCD1 ABHD10 ABRAXAS2 ACADM ACAP2 ACAT1 ACBD6 ACO2 ACOX1 ACSL3 ACSL4 ACTA1 ACTN4 ADD1 ADD2 ADNP ADPGK ADSL AFG3L2 AGFG1 AGPS AHCY AHNAK AIFM1 AK3 AKAP11 AKAP13 AKAP8 AKAP8L AKR1A1 ALDH5A1 ALDOC AMBRA1 AMOTL1 ANAPC4 ANKRD13A ANKRD17 ANKS1A ANLN ANP32A AP3B1 AP3S1 AP5M1 APC APOB APOL2 APOOL ARCN1 ARFGAP2 ARFGEF2 ARHGAP15 ARHGAP5 ARHGEF1 ARHGEF18 ARHGEF40 ARL2BP ARL8A ARL8B ARMC10 ARMC8 ARRB2 ASCC2 ASCC3 ASF1A ASXL2 ATAD1 ATAD3A ATF1 ATM ATN1 ATOX1 ATP5F1A ATP5F1B ATP5F1C ATP5F1D ATP5F1E ATP5ME ATP5MG ATP5PB ATP5PD ATP5PO ATXN10 ATXN2L BAG2 BAZ1A BAZ2A BCAP31 BCL7C BIN2 BLTP1 BLVRB BRD9 BRME1 BTAF1 BTF3 BTK BUB3 BUD13 C12orf57 CAND1 CAPZA2 CARS1 CARS2 CAT CBFA2T3 CBX8 CCDC12 CCDC124 CCDC174 CCDC93 CCM2 CCNE2 CCNL1 CCNL2 CCNT2 CCP110 CD2AP CDAN1 CDC27 CDC42EP3 CDCA2 CDCA8 CDK1 CDK2 CDKAL1 CDR2 CEBPB CENPC CENPO CEP131 CEP152 CEP170 CGGBP1 CHCHD3 CHCHD6 CHD1L CHD2 CHD7 CHD8 CHMP1B CIC CIP2A CISD1 CIT CLASP2 CLIP1 CLIP2 CLPP CLSPN CMAS CNN2 CNP COG3 COLGALT1 COMT CORO1C CORO7 COTL1 COX5A COX8A CPOX CPSF3 CPSF4 CPT1A CPT2 CR1 CRACR2A CREB1 CRKL CRNKL1 CRP CRTC3 CS CTNNBL1 CTPS1 CUL4B CWC25 CWC27 CYBRD1 DARS2 DBNL DCP1A DCUN1D5 DDI2 DDX19A DDX20 DDX39A DDX41 DDX50 DECR2 DEF6 DENND1C DENR DEPTOR DFFA DHRS1 DIP2A DLAT DLD DLST DNAJA3 DNAJB11 DNAJC11 DNAJC9 DNM2 DNPH1 DOCK2 DOCK5 DOCK7 DOCK8 DOK1 DOK3 DOP1B DOT1L DPH7 DUSP12 DYNC1LI1 DYNC1LI2 DYSF ECH1 ECHS1 ECI1 ECPAS EDF1 EHMT2 EIF2AK4 EIF2B5 EIF3A EIF3B EIF3D EIF3G EIF4E EIF4EBP1 EIF4EBP2 EIF4G3 EIF4H ELAC2 ELK3 ELMO1 EME1 ERCC5 ERCC6 ERLIN1 ERLIN2 ESCO2 ESS2 ESYT1 ETFB ETFDH ETHE1 ETV3 ETV6 EXOC1 EXOC4 EXOC6 EZR FABP5 FADD FAM114A2 FAM117A FAM193A FAM53C FASN FBL FBRSL1 FBXL6 FBXO30 FGD3 FH FKBP15 FKBP3 FKBP8 FLCN FLI1 FLNA FRY FTO FUBP3 FYB1 G3BP2 GADD45GIP1 GALM GCC2 GCDH GCFC2 GDI2 GEMIN5 GFPT1 GGH GIGYF2 GIT1 GLB1 GLCCI1 GLUD1 GLYR1 GNA13 GNB1 GNL3L GNS GOLGA2 GOLGA4 GOLGB1 GORASP2 GOT2 GPD2 GPI GPKOW GPR161 GPR183 GPX1 GRB2 GRWD1 GSK3A GSTO1 GTPBP4 GTSE1 H1-10 H1-3 H2BC26 HADH HAUS2 HBA2 HBD HCFC1 HCK HCLS1 HDAC4 HEBP2 HECTD4 HELLS HELZ HINT1 HINT2 HIRA HIRIP3 HMGA1 HMGCS1 HMGN4 HMGN5 HNRNPA0 HNRNPA3 HNRNPH2 HNRNPLL HNRNPM HNRNPUL1 HNRNPUL2 HOMEZ HP1BP3 HPRT1 HPS5 HSD17B10 HSD17B4 HSDL2 HSPA14 HSPA9 HSPD1 IARS2 ICAM3 ICE1 IDH2 IDH3A IDH3B IFI16 IFIH1 IFNAR1 IGF2BP3 IK IKZF1 ILK IMPACT INCENP INPP1 INPP4A INTS4 IPO5 IRAG2 IRAK4 IRS2 ITGA5 ITGAM ITGB1BP1 ITIH2 ITPA IVD KAT7 KDM2B KDM4B KDM5A KEAP1 KGD4 KHDRBS1 KIAA1143 KIF20A KIF21A KIF22 KIF2C KIN KLC1 KLF10 KLHDC4 KMT2D KNL1 KNOP1 KNTC1 KPNA2 KRR1 KTI12 LAP3 LARP1 LARP4B LARS2 LAS1L LASP1 LBR LCP1 LDHA LDHB LEO1 LETM1 LIG1 LIG3 LMAN1 LMAN2 LMTK1 LPXN LRMDA LRRC47 LRRC59 LRRFIP1 LSP1 LYL1 LYST MACROD1 MACROH2A1 MACROH2A2 MADD MAIP1 MAML2 MAN2B2 MAP3K1 MAP3K20 MAP3K7 MAP4 MAP7D3 MAPK1 MAPK14 MARCKS MARK3 MAST2 MAT2B MAVS MBP MCCC1 MCCC2 MCEMP1 MCM9 MDH2 MECP2 MED1 MED14 MED24 MED29 MEPCE METAP2 MGME1 MIA3 MICALL1 MIEF1 MIPEP MKNK2 MLEC MMS19 MORF4L1 MPO MPP1 MPRIP MRPL12 MRPL21 MRPL30 MRPL40 MRPL58 MRPS23 MRPS26 MRPS33 MSL1 MSL3 MSN MT2A MTA1 MTA3 MTCH2 MTF1 MTHFD1L MTMR10 MTRF1L MTX1 MVB12A MYCBP2 MYG1 MYL12B MYO18A MYO1G MYO6 MYO9B NAA15 NAA35 NAA50 NACA NADK NAPRT NBEAL2 NCF1 NCF4 NCK1 NCKIPSD NCOA1 NCOA2 NCOA3 NCOA7 NDUFA2 NDUFB11 NDUFS1 NDUFS2 NDUFS3 NDUFS8 NDUFV1 NEDD1 NEIL3 NEK1 NEK9 NELFB NELFE NEMF NF1 NFATC1 NFKB1 NFX1 NIPSNAP2 NKD2 NKIRAS2 NMT1 NNT NOA1 NOC3L NOL12 NOP14 NOPCHAP1 NR2C2 NRDC NRIP1 NSF NUCKS1 NUDCD2 NUFIP2 NUP153 NUP188 NUP43 NUP50 NUP93 OAS3 OBI1 OCIAD1 OGA OGDH OGT OSBP OXR1 PABIR1 PABPN1 PAG1 PAGR1 PAICS PAIP2 PAK1IP1 PAK2 PALM2AKAP2 PAPOLA PARP14 PARP9 PAXBP1 PCBP2 PCF11 PCID2 PDCD4 PDHA1 PDHB PDHX PDIA5 PDPK1 PDXDC1 PEBP1 PECAM1 PEX12 PFDN6 PFN1 PGAM5 PGD PGK1 PGM1 PGM2 PHB1 PHB2 PHF14 PHF2 PHF3 PHF8 PHGDH PHIP PHKB PIGS PIP4K2A PITPNM2 PJA2 PKM PLCG2 PLEKHM1 PLEKHO2 PLGRKT PLIN3 PLOD3 PLPPR3 PML PMPCA PMS2 PMVK PNP PNPLA2 PNPT1 POLL POLR1C POLR1F POLR1G POP1 POR POU2F2 PPA2 PPFIBP2 PPIF PPIG PPIL2 PPIL3 PPIL4 PPIP5K2 PPP1R18 PPP1R9B PPP2R5D PPP6C PPP6R3 PPRC1 PPWD1 PRAM1 PRCC PRCP PRDX1 PRDX2 PRDX3 PRIMPOL PRKCB PRPF3 PRPF38A PRPF6 PRR11 PRR14 PRRC2B PRRC2C PSAT1 PSEN1 PSMB4 PSME2 PTBP1 PTBP3 PWWP2A PXN PYCR2 PYGL PYGO2 QSER1 R3HDM1 RAB1A RAB27A RAB3IP RAB7A RABEP1 RABGAP1L RABL3 RACGAP1 RAD21 RAD23A RAD50 RAD51C RAF1 RAI1 RALY RAP2B RAPGEF1 RASA3 RASAL3 RB1 RBBP7 RBBP8 RBL1 RBM12 RBM12B RBM14 RBM15B RBM19 RBM28 RBM34 RBM7 RCC1 REPS1 RETREG2 REXO1 RFLNB RFX1 RFX7 RGS14 RIC1 RIDA RIOK1 RNASET2 RNF113A RNF168 RNF169 RNF20 RNPEP RPL17 RPL27 RPL35 RPL35A RPS10 RPS11 RPS13 RPS14 RPS15A RPS19 RPS28 RRM2 RRS1 RYBP S100A6 S100A8 S100A9 SAE1 SAMD1 SAMD9 SAMM50 SARS2 SASH3 SCAF4 SCAF8 SCAMP1 SCAMP3 SCAND1 SCCPDH SCO2 SDE2 SDF2L1 SDHA SDHB SEC16A SEC23IP SEC24C SEC62 SEH1L SENP7 SEPTIN9 SERBP1 SERPINB6 SETD1A SETD3 SETX SF1 SFXN1 SH2D2A SH2D3C SH3BGRL3 SH3KBP1 SHMT2 SKA3 SKP2 SLC16A1 SLC1A5 SLC20A1 SLC25A1 SLC25A12 SLC25A13 SLC25A24 SLC25A5 SLC25A6 SLC3A2 SLC9A1 SLU7 SLX4 SLX4IP SLX9 SMARCA4 SMCHD1 SMG5 SMN2 SMNDC1 SNAP23 SNIP1 SNRNP27 SNRPD1 SNU13 SNW1 SNX17 SORBS3 SOS1 SP9 SPAST SPECC1 SPG21 SPICE1 SPTLC1 SQOR SQSTM1 SRCAP SRFBP1 SRP14 SRSF1 SRSF10 SRSF6 SSBP1 SSH1 SSH2 SSRP1 SSX2IP ST13 STIM1 STING1 STMN1 STOM STOML2 STRN3 STXBP3 SUB1 SUCLA2 SUCLG1 SUCLG2 SUDS3 SUN2 SUPT6H SUPV3L1 SURF6 SUV39H1 SYNCRIP SYNE1 SYNRG TAF3 TAGLN2 TALDO1 TAPBP TBC1D22B TBC1D2B TBCA TBCE TCERG1 TCF12 TCF3 TCF4 TELO2 TERF1 TFCP2 THEMIS2 THOC5 THUMPD3 TIMM10 TIMM8B TIMMDC1 TKT TLE4 TMC8 TMED10 TMED8 TMEM230 TMEM237 TNRC6B TNS3 TOB1 TOMM20 TOMM34 TOMM40 TOMM6 TOMM70 TOP2B TP53 TP53BP1 TPD52 TPD52L2 TPM4 TPP1 TPX2 TRAFD1 TRAIP TRIM41 TRIM9 TRIR TRMT10C TRMT112 TRMT1L TRPM7 TRPT1 TSC2 TSC22D4 TSPO TTC5 TUBG1 TUFM TUT7 TXN TXNL4B TXNRD2 TYROBP U2AF1 UBAP2L UBE2N UBN1 UBR4 UBTF UBXN6 UBXN7 UCHL3 UNG UQCC2 UQCRC1 UQCRC2 UQCRFS1 UQCRH USP14 USP24 USP3 USP34 USP42 UTP14A UTP20 VAC14 VAPB VDAC1 VDAC2 VDAC3 VIM VIRMA VPS33B VPS8 WASHC2A WASHC2C WDFY4 WDHD1 WDR33 WDR70 WDR74 WIPF1 WIZ XAB2 XPC XPO4 XRCC1 YARS2 YTHDC1 YTHDF2 YWHAB ZBTB21 ZBTB35 ZC3H13 ZCCHC8 ZKSCAN1 ZMPSTE24 ZNF121 ZNF318 ZNF326 ZNF512 ZNF521 ZNF593 ZNF692 ZNF740 ZNF768 ZNRF2 ZW10 ZYX

Column: 41419_2025_7653_MOESM3_ESM.xlsx-S_Data_4_Phospho_DEP-Unnamed_32
Genes (1064): AAAS AACS AASDH AATF ABCD1 ABL1 ABRACL ABRAXAS2 ACAT1 ACBD6 ACSL3 ACSL4 ACTN1 ACTN4 ADA ADD2 ADGRE1 ADH5 ADNP ADPGK ADSL AFDN AFF1 AFG3L2 AGFG1 AGPS AHCY AHNAK AIMP2 AK2 AKAP11 AKAP13 AKR1A1 ALB ALDH5A1 ALDOA ALDOC AMOTL1 ANAPC4 ANKRD13A ANKRD17 ANKS1A ANP32A AP3B1 AP5M1 APC APMAP APOBR APOC2 ARAP3 ARCN1 ARFGAP2 ARFGEF2 ARHGAP4 ARHGEF1 ARHGEF18 ARID1A ARL2BP ARMC10 ARMC8 ARRB2 ASCC2 ASCC3 ASF1A ASPM ASXL2 ATAD1 ATAD3A ATN1 ATOX1 ATP5F1B ATP5F1D ATP5F1E ATP5MG ATP5PO ATXN10 ATXN2L BAG6 BASP1 BAZ1A BAZ2A BCAP31 BCL11A BCL7C BIN2 BLTP1 BRAT1 BRD2 BRD9 BRME1 BRPF1 BTAF1 BTF3 BTK BUB3 C11orf98 C12orf57 C1QBP C3 C4A CAD CAND1 CAP1 CAPRIN1 CAPZA2 CARS1 CARS2 CBX8 CCDC124 CCDC93 CCNE2 CCNK CCNL1 CCNL2 CCNT2 CCP110 CDAN1 CDC23 CDC25C CDC27 CDC37 CDC42EP3 CDCA2 CDCA3 CDK1 CDK13 CDK2 CDKAL1 CEBPB CENPC CENPU CEP131 CEP152 CEP170 CEP350 CHCHD3 CHCHD6 CHD2 CHD7 CHD8 CHD9 CHI3L1 CIAO1 CIC CIP2A CISD1 CIT CLIP1 CLN6 CLPP CLSPN CNN2 CNP COG3 COLGALT1 COMT COPZ1 CORO1C CORO7 COTL1 COXFA4 CPNE3 CPSF1 CPSF3 CPSF4 CPT1A CPT2 CR1 CRACR2A CREB1 CRKL CRNKL1 CSDE1 CSRP1 CTNNBL1 CTPS1 CUL4B CWC25 CWC27 CYBRD1 CYCS DAGLB DARS2 DBNL DCP1A DCP1B DDI2 DDX1 DDX19A DDX39A DDX3X DDX41 DDX42 DDX50 DECR2 DEF6 DENND1C DENR DEPTOR DFFA DHRS1 DIP2A DLAT DLD DLST DMAP1 DMXL1 DNAJA2 DNAJA3 DNAJC3 DNAJC8 DNAJC9 DNM2 DOCK2 DOCK5 DOK1 DOK3 DOT1L DPH7 DPP3 DPP9 DSN1 DTNBP1 DUSP12 DYNC1LI2 DYSF ECHS1 ECI1 ECPAS EEF1B2 EEF1D EHBP1 EIF2AK2 EIF2AK4 EIF2B5 EIF3A EIF3B EIF3J EIF3L EIF4A1 EIF4G3 EIF4H EIF6 ELAC2 ELK3 ELMO1 ELP1 EMC8 EME1 ENO1 ERCC6 ERLIN1 ERLIN2 ESCO2 ESD ESS2 ESYT1 ETV3 ETV5 ETV6 EVL EXOC1 EXOC4 EXOC6 EXOC7 EZR F5 FABP5 FADD FAH FAM114A2 FAM117A FAM193A FAU FBL FBRSL1 FBXL6 FBXO30 FEN1 FGD3 FKBP15 FKBP3 FLNA FN1 FOSL2 FRY FRYL FTSJ3 FUBP1 FUBP3 FYB1 FYTTD1 GADD45GIP1 GALM GAPDH GATAD2B GCC2 GCDH GCFC2 GCN1 GDI2 GEMIN5 GFPT1 GGCT GGH GIGYF2 GLB1 GLCCI1 GLO1 GLOD4 GLUD1 GMIP GNL3 GNL3L GOLGA2 GOLGA4 GOLGB1 GOLPH3L GORASP2 GOT2 GPD2 GPHN GPI GPKOW GPR161 GPR183 GPR35 GPSM3 GRB2 GRHPR GRWD1 GSTO1 GTPBP4 GTSE1 H2BC26 HAUS2 HBD HBG1 HCK HCLS1 HDAC4 HEATR1 HEATR5B HELLS HELZ HINT1 HIRA HIRIP3 HLA-A HMGB2 HMGN4 HMGN5 HNRNPA3 HNRNPH2 HNRNPLL HNRNPM HNRNPR HOMEZ HP1BP3 HPS5 HSD17B10 HSD17B12 HSD17B4 HSDL2 HSPA14 HSPA9 HSPD1 HSPH1 HYOU1 IARS2 ICE1 IDH3A IDH3B IFI16 IFNAR1 IGF2BP3 IK IL16 ILK IMPA1 IMPACT INCENP INPP1 INPP4A INTS4 IPO4 IPO5 IRAK4 IRS2 ITGAM ITIH2 ITPA ITPRID2 IVD KAT7 KDM3B KDM4B KDM5A KEAP1 KGD4 KHDRBS1 KIAA1143 KIF22 KIF26B KIF2C KLC1 KLC4 KLHDC4 KMT2D KNOP1 KNTC1 KRR1 KTI12 LAP3 LARP1 LARP4B LARS2 LAS1L LASP1 LAT2 LCP1 LDHA LDHB LEO1 LETM1 LIG1 LIG3 LIMA1 LIMK1 LMAN1 LMAN2 LMTK1 LPXN LRMDA LRRC47 LRRFIP1 LSM12 LSM6 LSP1 LYST MACROD1 MACROH2A1 MACROH2A2 MADD MAGEB2 MAIP1 MAML2 MAP3K20 MAP3K5 MAP3K7 MAP4 MAP7D3 MAPK1 MAPK14 MAPRE1 MARCKS MARCKSL1 MARK3 MAST2 MAT2A MAT2B MBD1 MBD3 MCCC1 MCCC2 MCEMP1 MCM7 MDC1 MDH1 MECP2 MED1 MED14 MED26 MED29 MEPCE METAP2 MFF MGME1 MIA3 MICALL1 MIEF1 MIPEP MKI67 MKNK2 MLEC MMS19 MORF4L1 MPP1 MPRIP MRE11 MRTO4 MSH2 MSN MT2A MTA1 MTA3 MTCH2 MTDH MTFR1 MTMR10 MTOR MTX1 MVB12A MYBBP1A MYC MYCBP2 MYG1 MYH9 MYL12B MYL6 MYO18A MYO1G MYO6 MYO9B MYSM1 NAA15 NAA35 NAA50 NACA NADK NANS NAPRT NBEAL2 NBN NCAPH NCBP3 NCF1 NCF4 NCK2 NCOA1 NCOA2 NCOA3 NCOA7 NDC1 NDUFS3 NEDD1 NEIL3 NEK1 NELFB NELFE NFATC1 NHERF1 NIBAN2 NIFK NKD2 NKIRAS2 NMT1 NNT NOA1 NOC2L NOC3L NOC4L NOL12 NOLC1 NOP58 NOP9 NOSIP NPAT NR2C2 NRDC NRIP1 NSF NUCKS1 NUDCD2 NUDT21 NUFIP2 NUMB NUP153 NUP155 NUP160 NUP188 NUP210 NUP50 NUP93 NUTF2 OAS3 OBI1 OGA OGDH OGT OLA1 ORC1 OTUD6B OXR1 P4HA1 PABPC4 PAGR1 PAICS PAIP2 PAK1 PAK2 PALM2AKAP2 PAPOLA PARK7 PARP14 PARP9 PATJ PCBP2 PCID2 PCIF1 PDCD4 PDHA1 PDHB PDHX PDIA5 PDLIM2 PDPK1 PDXDC1 PEBP1 PEX12 PEX14 PEX19 PFDN1 PFDN5 PFDN6 PFN1 PGAM1 PGAM5 PGD PGK1 PGM1 PGM2 PHB2 PHF12 PHF14 PHF3 PHF8 PHGDH PHIP PHKB PHRF1 PIAS1 PIGS PIN4 PIP4K2A PITPNM2 PKM PLCG2 PLEKHM1 PLEKHO2 PLGRKT PLIN3 PLOD3 PLPPR3 PML PMS2 PMVK PNISR PNP PNPLA2 PNPT1 POGZ POLDIP3 POLL POLR1C POLR1E POLR1G POLR2A POLR2M POP1 POR POU2F2 PPA1 PPA2 PPFIA1 PPFIBP2 PPIA PPIL2 PPIP5K2 PPME1 PPP1R18 PPP2R5D PPP4R2 PPP4R3A PPP6C PPP6R3 PPRC1 PPWD1 PRCC PRDM2 PRDX1 PRDX2 PRKCA PRKDC PRPF3 PRPF38A PRPF6 PRR14 PRRC2B PRRC2C PSEN1 PSMA4 PSMA7 PSMB4 PSMC6 PSMD12 PSMD14 PSME1 PSME2 PTBP1 PTBP3 PTPN12 PWWP2A PXN PYGL PYGO2 QSER1 QTRT1 R3HDM1 RAB11FIP5 RAB1A RAB2B RAB3IP RAB44 RABEP1 RABL3 RACGAP1 RAD23A RAD51AP1 RAD51C RAI1 RAPGEF1 RAPGEF6 RARS1 RASA3 RASAL3 RB1 RBBP8 RBL1 RBM12B RBM14 RBM15B RBM19 RBM25 RBM28 RBM34 RBM7 RCC2 RELB REPS1 RETREG2 REV3L RFC2 RFC3 RFC4 RFC5 RFLNB RFX1 RFX7 RGS12 RGS14 RGS19 RHOG RIC1 RIC8A RIDA RILPL2 RIPK1 RNF113A RNF126 RNF168 RNPEP RPL12 RPL13A RPL18 RPL21 RPL27A RPL28 RPL35A RPN1 RPN2 RPRD2 RPS10 RPS14 RPS19 RPS28 RRM2 RRP12 RRS1 RTCB S100A11 S100A4 S100A6 S100A8 S100A9 SAE1 SAFB2 SAMD1 SAMD9 SAMM50 SARNP SARS2 SASH3 SCAF1 SCAF11 SCAF4 SCAMP1 SCAMP3 SCCPDH SCNM1 SCO2 SCRIB SDF2L1 SDHA SEC16A SEC23IP SEC62 SEC63 SEH1L SEPTIN9 SERBP1 SERPINB1 SERPINB6 SERPINH1 SET SETD2 SETX SF3A1 SFSWAP SFXN1 SH2D2A SH2D3C SH3BGRL3 SH3KBP1 SH3RF3 SHMT2 SIN3A SIPA1L3 SKA3 SKP2 SLAIN2 SLC1A5 SLC20A1 SLC25A1 SLC25A12 SLC25A13 SLC25A24 SLC25A6 SLC35B2 SLC3A2 SLC7A6OS SLCO4C1 SLTM SLU7 SLX4 SLX4IP SLX9 SMARCA4 SMCHD1 SMG5 SMN2 SNAP23 SNIP1 SNRPD1 SNW1 SNX1 SNX17 SOD1 SORBS3 SP4 SP9 SPAST SPECC1 SPECC1L SPG21 SPICE1 SPN SPTLC1 SQSTM1 SRCAP SRFBP1 SRP14 SRP72 SRPRB SRRM2 SSB SSBP1 SSH1 SSH2 SSRP1 SSX2IP ST13 STAT3 STAT5B STIM1 STIM2 STIP1 STMN1 STOML2 STT3B STXBP3 STXBP5 SUCLG1 SUGP2 SUGT1 SUMO1 SUPT6H SUPV3L1 SURF6 SUV39H1 SYMPK SYNCRIP SYNE1 SYNPO2 SYNRG TAF15 TAF3 TAGLN2 TALDO1 TAPBP TBCA TBCB TBCE TBL3 TCF12 TCF4 TERF2IP TESPA1 TF TFAP4 TFCP2 TFE3 TFPT THEMIS2 THOC5 THUMPD3 TIA1 TIMM8B TKT TLE3 TLE4 TLK2 TMC8 TMCC1 TMED10 TMED7 TMED8 TMEM230 TMEM237 TMOD2 TMX1 TNFAIP3 TNFAIP8 TNIP1 TNS3 TOB1 TOMM20 TOMM34 TOMM40 TOMM6 TOR1AIP1 TP53 TP53BP1 TPD52 TPD52L2 TPI1 TPM4 TPX2 TRAFD1 TRIM41 TRIP13 TRIR TRMT10C TRMT112 TRMT1L TRPM7 TSC2 TSC22D4 TSHZ3 TSLIG3B TSN TSNAX TTC5 TUBG1 TUT7 TXN TXNL4B TXNRD2 TYROBP U2AF1 UBA3 UBAP2L UBE2N UBN1 UBR4 UBTF UBXN6 UBXN7 UCHL3 UFM1 UGP2 UQCRC1 UQCRC2 UQCRFS1 UQCRH USP14 USP3 USP34 USP42 USP8 UTP14A UTP20 UTP25 VAC14 VAV3 VCP VDAC1 VDAC2 VDAC3 VIRMA VPS13D VPS33B VPS8 WASHC2A WASHC2C WDFY4 WDR3 WDR70 WDR74 WDR75 WIPF1 WIZ WRN XAB2 XAGE1B XPO4 XRCC1 XRN2 YARS2 YBX1 YLPM1 YME1L1 YTHDF2 YWHAB YWHAG ZBTB21 ZBTB35 ZBTB46 ZC3H11A ZC3H13 ZC3H14 ZC3H4 ZC3HC1 ZCCHC8 ZMPSTE24 ZNF121 ZNF148 ZNF207 ZNF316 ZNF318 ZNF326 ZNF462 ZNF512 ZNF521 ZNF592 ZNF668 ZNF692 ZNF708 ZNF740 ZNF768 ZNHIT6 ZNRF2 ZW10 ZYX
